Paper: PMC7088175
Gene lists read by software from the paper's tables and supplementary files (Rummagene). Names were converted to human gene symbols, whatever the organism studied; row order is not kept.

Column: 10930_2016_Article_9654.nxml--Primer
Caption: The DNA sequence encoding Leu403-Lys62**1**  PCR primers for amplifying the artificial Ulp1 geneF1R1F2R2F3R3F4R4F5R5F6R6F7R7F8R8F9R9
Genes (10): F9, CD1C, F8, F2, F7, CD1A, ATP5PF, F5, F3, CD1D
